Paper: PMC7569007
Source: Rummagene, which extracts columns of genes from supplementary tables. Genes are given as human symbols even where the study used another organism, and not in the table's order.

Column: 10620_2020_6655_MOESM1_ESM.docx-0-AL
Caption: Supplementary file1 (DOCX 24 kb)
Genes (5): DCX, ADK, AR, AQP1, FLT3LG
